Paper: PMC10829019
Gene lists read by software from the paper's tables and supplementary files (Rummagene). Names were converted to human gene symbols, whatever the organism studied; row order is not kept.

Column: SC-015-D3SC05287G-s001.pdf-5-C1
Genes (10): C12orf57 C2 C3 C4A C5 C6 C7 C9 PLAC8 SUPT20H
